Gene lists read by software from the paper's tables and supplementary files (Rummagene). Names were converted to human gene symbols, whatever the organism studied; row order is not kept.

Genes (793): TUBA1B, PIK3R2, TENT5C, HNRNPL, MCRIP1, APLP2, PSRC1, POSTN, RPL24, AURKA, ID1, TMPRSS11D, PSMC1, TMED10, PIMREG, WDR13, CTSC, MAP3K8, STAT3, OSGIN1, APMAP, TMEM45B, BCL3, RPS19, ACADS, CLTB, CSAD, RGS1, LRRC28, VPS51, EHD2, OGDH, TMEM164, ITGB1BP1, H1-0, CDCA8, SMC2, RPS14, B4GALT5, EIF2B2, EGFR, CRYAB, MFAP4, DDB1, GLMP, PPIF, ABTB1, RIPK4, SACK1H, AKTIP, BZW2, CCNB2, MRPS18A, MIDN, RPS3A, PIM1, NIPSNAP2, PSMD13, ARRDC3, CHP1, DYNC1H1, RAP2B, KLF4, PTTG1, TPI1, ANKS1A, RPS26, RBM39, COX4I1, CDK1, TMEM259, EIF1AX, NNT, HYI, SPARC, SELENOK, BCL2L13, COL3A1, CAPN2, STUB1, SKIC8, HMGB1, RPN1, ANXA8, ERP29, TNC, IFRD1, YPEL3, MYH9, GAMT, POP5, TMEM147, MFSD2A, NDRG1, FAM162A, IER3, ARG1, PTPRF, MYADM, EIF3D, SDHC, PPP1R15A, FXYD6, NDUFV1, RPS28, GPI, MICOS13, NR4A1, DNAJC3, ACER2, POLR2G, DHRS7, PLAC8, EEF1B2, CLDN1, DSP, DUSP12, RPL13A, BUD31, UBE2C, KIF22, DHRS9, PRPS1, PHLDA1, ANAPC13, SLC25A3, PERP, SDF2, AIFM1, TXNDC17, OAZ2, SYNGR1, CLSTN1, MAOA, ARPC3, COQ2, CLPTM1L, SLC25A36, CDKN3, DUT, APRT, PRDX3, TMEM171, APH1A, CDC25B, TROAP, JUN, AK2, S100A4, GOT2, ABCB6, ZFP36L1, STXBP2, SFTPC, CSRP1, COL1A2, COPZ1, OXA1L, LDHB, PBK, TLK1, BUB3, ZNF316, TPM1, FMO5, H2AZ1, BUB1, HNRNPUL2, RRM1, CTNNA1, ATP5F1A, OTUD6B, NT5C, FNBP1, RNPEPL1, TCP1, TTYH3, SUMO2, PPP1R14D, PXMP2, PFDN5, KIF15, KRCC1, LDHA, BCAP31, MRPL13, SUN2, DESI1, TRIM29, ALYREF, FLT1, TOB2, SAE1, REEP4, AGPAT2, LAPTM4B, SPINT2, MYL6B, BAG5, TACC3, WFDC5, GSTM2, HS3ST6, PTGR3, FANCL, LRRC3B, ERRFI1, ABHD8, PSAP, MRPS23, SND1, ANXA5, SPPL3, MRPL38, BNIP3L, LRRC8E, S100A5, JMJD6, CWH43, ATP5MC1, RMI2, SERTAD3, AKAP1, LBH, PLK1, MUC1, SNRPA, CSRNP1, TAPBP, SLC25A42, EIF4H, POLE4, ARHGDIA, MTCH2, EIF4A2, S100A14, KDM4A, MXD3, PSENEN, RARA, SLC25A11, RPS23, TAF15, TOB1, PRDM1, SERTAD1, MAFB, NDUFC2, CD44, UNC119B, NIBAN2, CTSB, PLOD1, RND3, PSMD2, ADH5, GDI2, FOSL1, KTN1, S100A2, PNPLA2, SLC25A33, LTB4R2, TFIP11, PFKFB4, GJB6, MAGEF1, SPAG5, PIGC, LYPD6, UQCRH, ZYX, MED15, SREBF2, FRRS1, WRNIP1, PKP1, REXO2, NEDD8, CRCT1, CA1, ACTB, DCTN3, NACA, CLDN4, PMF1, NDFIP1, SLC25A25, TIPARP, CTNNB1, ATP5ME, TEAD1, MAPKAPK3, ANXA7, CD34, CFL1, DECR1, NCAPH, FKBP2, VDAC2, ARPC4, H1-3, DLST, SNX5, H2AC11, DNAJB9, RPLP2, MPHOSPH9, H1-2, CENPF, ARL6IP4, RHNO1, TXNL1, MTHFD1, KIF2C, AKIRIN2, HYOU1, KIFC1, ATP5PD, RPL36A, PRSS53, TPT1, DAPL1, HNRNPH3, ARL6IP1, UBALD2, KLF6, CKAP2L, CNIH1, HDGF, ZFP36, CNBP, DLGAP5, DUSP1, RPS13, PRKCSH, HOXC6, IGFBP2, TMEM33, CLPTM1, CD81, ECI2, RPS27A, OVOL1, GLG1, RPL7L1, SNAI2, BTG2, CLDND1, PKIA, TJP3, GTSE1, LGALS9, NIPSNAP1, SMAP1, SLC44A1, MBLAC1, PGF, ESRRA, CST6, DES, RHBDL1, GRHL3, ATIC, KRT6B, HJURP, MTCH1, COPS4, TMEM204, KRT80, LY6D, SMDT1, CUEDC1, LXN, ASS1, IDH2, TXNIP, COPE, UQCRQ, OS9, PSMD9, CIAPIN1, NSA2, RPSA, ANAPC11, PNRC1, CD9, HTRA1, COX7A2, CENPT, CTSL, IMP3, STX17, EEF2, KIF23, SYNE2, WDR26, HSPB8, CCDC106, GPT2, PCK2, NCAPD2, STX10, MCL1, GSTM4, UGDH, KLF10, H2AZ2, RPL7, LGALSL, ST6GALNAC2, MT1E, MRPL23, NET1, RPL34, EMC10, FGFBP1, USP22, DUSP6, UBXN4, PCLAF, PSMC5, IFITM2, ICAM2, UBXN1, RYBP, EIF1, LYPD3, CWC25, HBEGF, BCKDHB, PDCD10, ARF1, CDC20, DBI, VPS26A, SLC39A8, PGK1, SLC10A6, CCNA2, TSPO, SLCO4A1, PGAM5, TGFBI, EMCN, RPL14, FLNA, CD82, HINT1, TXLNG, FUS, SACK1D, WARS1, MYO5A, RPL30, FEM1B, HM13, PLAUR, MRFAP1, KDELR3, AP2A2, SPTSSA, AKR1A1, BMP1, GRK6, ALG5, LSM4, CTSZ, HNRNPU, ATXN7, ATP6V1B1, MRPL9, GAPDH, VPS25, PKM, CAT, RPS18, CAVIN1, FABP5, CD99, BMP2, PHGDH, TMEM229B, SLC75A1, CIRBP, RPS29, PSPH, KIF11, TRPM4, SKA3, SLURP1, ATP5MC3, CKAP2, PHF13, MKNK2, TUBB4B, ETS2, PRPF8, NDUFS2, MND1, SLC20A1, SLC9A3, NENF, PAX9, EGR2, CDH3, INO80C, SLIRP, BNIP3, SPTAN1, CHCHD4, FLOT2, HMGB2, SKA2, DDR1, TMPRSS13, GSS, BIRC5, TPM4, COA3, IGIP, SDHA, APOD, CAV1, RACGAP1, EEF1G, SERINC2, TMT1A, ANP32B, COMMD4, TRIB1, ARL5B, TIMP1, TXNDC5, CIST1, ECHDC3, EHF, DUSP7, SOX2, BCAM, SEMA3B, PRC1, RPL10, PTDSS1, JPT1, ZNF74, INSIG1, TUBB, MISP, UQCC3, DPP3, ARFRP1, CDC42EP5, MYC, PLEC, WLS, ATP1B3, RBX1, SMIM20, IRX3, TKT, DLG2, EFNB1, SPSB1, TICAM1, RPL4, COL17A1, FOSB, COQ9, SDR16C5, AHNAK, LGALS1, THAP11, PGAM1, CCN1, CAPN1, THRAP3, NEIL1, AHCY, PPID, APP, KHDRBS1, RNASEH2A, ODC1, JUP, PRXL2A, HES1, ATF3, CD109, AKIRIN1, RAD21, RUBCNL, CLINT1, TOP2A, MACROH2A1, SSRP1, CALML5, SCP2, COPS3, RETREG3, AZGP1, NELFB, PTPA, COX6B1, PIM3, RPS12, ACOT11, IVL, ATP6V1C2, H2BC21, HNRNPR, FH, H1-10, EMC3, CENPM, DEDD2, CLUH, SUCLG2, SF3B2, ISOC2, POLR1F, SNX17, SFRP1, TST, EGR3, PSAT1, C1GALT1, PLPP3, ESPL1, ID2, FSCN1, KRT19, JCHAIN, NECTIN1, CIAO2A, NECAP1, NDRG3, IER2, KIF20A, GALM, AMZ2, PRDX5, UBA1, TPX2, LAMP1, MKI67, TMSB4X, PCBP1, D2HGDH, OCIAD2, HERPUD1, SESN2, IMMT, JUNB, CDKN2B, IGLL1, ITSN2, NUSAP1, TRAPPC6A, MYO1D, LGALS3BP, TPM3, U2AF2, SRF, ANLN, PTMA, LMO4, KPNA2, ITGB4, TUFT1, GREM1, NUAK2, CENPN, LIPN, NAXD, OAZ1, KATNBL1, RCAN1, AP1B1, EFTUD2, MRPS34, CAPG, HMMR, B3GNT6, COX5B, COQ10B, RAN, ELN, RPL29, GANAB, HMGN5, GSTA1, AURKB, NCOA4, ECT2, ENG, ANXA2, TIPE1, THOC5, HSPA5, F2RL1, SHMT1, AEN, KRT35, UMPS, B3GNT7, PCBP2, NDEL1, PEBP1, EXOSC4, TMED9, CCL2, NCMAP, FUT4, AP1M2, HSP90B1, MCRIP2, TMEM14C, HMGN3, KRT5, CYB5A, CDCA7, GSTM1, IGFBP6, LPO, RPS27, CCNB1, TCAF2, BUB1B, FOXA1, PSMA5, RPL15, CYYR1, SIRAL2, ASPM, CKS2, TAF10, CDCA3, RPP14, ETHE1, STAM2, ATP5PO, KDR, PSMB8, CAPZB, YWHAE, LMNB2, AMFR, RPL39, RPL10A, MYO1C, CCNF, HNRNPK, EGR1, SPC24, EPHA2, TCTN1, BCL10, ENSA, ADORA2B, AREG, VHL, EMP2, GLUD1, NEK2, TRIM28, SERPINB2, TTLL12, SEMA4C, NONO, DLGAP1, RPL38, HNRNPA1, SERPINH1, BHLHE40, MCM7, BORA, HNRNPUL1, RHOB, RNF126, PACS1, GJA1, TYMS, ATP6V0B, TMEM192, KRT36, EIF4A3, YARS1, ANKRD22, LAPTM4A, WNK4, MAGOHB, TK1
Column: 41598_2018_37397_MOESM7_ESM.xlsx-EDGER_D0_VS_D1-gene_short_name
Caption: we applied the most popular and robust methods, Cuffdiff and DEXSeq.3,26–43. Datasets S3-(1), S3-(2), **S6**  Dataset S3-(4)

Genes (687): TSKS, TPM3, TNPO1, RPP14, COPE, IMMT, CRNN, DDX1, LGALS9, BUD23, RPL27A, TGFBI, MAFB, CCL8, COPZ2, SH3BGRL, ID1, CTSA, SULT1A1, PSMD2, PSMD13, RRP9, TMEM33, DIAPH1, VDAC1, UQCC2, EGR3, USP22, IER2, RPL30, CALR, AP1B1, ZFP36L2, STAT1, LBP, MRPS23, NDRG1, COL1A2, SLC44A1, SURF2, COPG1, AHCY, PAICS, LRRC8E, YWHAE, PTMA, RPL24, LGALS1, OVOL1, COX7A2L, CTNNB1, FGFBP1, WLS, RPS12, MXI1, LYPLA1, EEF1B2, HNRNPF, TMSB4X, LAPTM4A, ETHE1, HNRNPA1, PRR5L, ENG, TMED2, FABP5, SPTSSA, PCNA, CDPF1, DDX54, COL5A2, FCGRT, DCTN4, YWHAZ, TSN, TPI1, ERF, AMD1, NT5C3A, CAPRIN1, CAVIN1, TGM2, CCT2, PLEKHO1, MAGT1, TOB2, EVA1B, HSP90B1, TOMM20, MFAP4, GGH, PDGFC, ATIC, WNT5A, AIFM1, EPRS1, NDUFA8, COX5A, ATP5MK, IL19, ATAD1, APOD, RPS27A, NCKAP1, PABPC4, ACP3, ISG20, CYB561D1, MYO5A, EIF3E, IRF6, CD9, BCAM, IRF1, ATP1B1, TRPV3, MTX2, HSPB8, TUBB3, CDC20, RNF144B, TARS1, IL6ST, KLF10, RPS4X, EIF3D, HINT1, LRCH4, PKM, MMADHC, ANXA7, XPOT, PSMD10, RPL34, MAOA, SEC23B, TSPAN4, GDPD2, NDUFA3, IGLL1, MRFAP1, DSP, RPN2, MATK, LARP1, DUSP6, RIPK4, KRT5, EZR, PAM, IQGAP1, ATP5F1A, ARRDC3, CTTN, SEC11A, ARF4, MUSTN1, AK2, OSBPL2, SERTAD3, PARK7, CLDN7, PLVAP, CALU, SFRP1, HNRNPL, HDGF, S100A11, DDB1, A2M, MCM4, RPS19, CCL5, LMAN1, CHI3L1, GTF2I, G3BP1, IGFBP2, LAMTOR1, PGK1, APOBEC3A, JUNB, CYP26A1, ATXN7L3B, SOD2, NPM1, HSPA5, SLC5A8, ANXA1, SLC25A34, SNX5, SERPINH1, PER1, DDAH2, PPP1R14C, ERO1A, XPC, CHCHD4, TIMM8B, ERRFI1, LDHB, RCAN1, PRLR, RPL4, MGST1, TBC1D7, CCN1, PSPH, PTPRCAP, ZNF207, KRCC1, MYADM, SERPINB2, SUCLG2, GLUD1, SDF2, CISD1, LRPPRC, RTCB, PDHB, MDH1, FOSB, KPNB1, USP18, MACROD1, STK17B, ARHGDIG, RPS27, MCM2, ETS2, GJB6, FBL, UHRF1, SEMA3B, HNRNPK, TRIM28, SPRR3, UMPS, MAGIX, NPM3, P4HB, ZNF428, RALY, UBE2K, CHP2, SRPRA, TWF1, DYNC1I2, ADORA2B, SMPDL3B, MDH2, CHI3L2, CCL21, DARS1, EWSR1, THRAP3, RHOB, COPB2, COPA, MSH2, UGCG, MCM3, CDCA7, HADHA, COL3A1, DLD, SLC20A1, SPARC, DDOST, PDIA6, FCER1G, PPP2R2A, RPL14, IGFBP6, CLTC, SPPL2A, PPDPF, CXCL8, ANXA2, CNN3, SLC39A1, TFAM, POSTN, GAPDH, ANXA5, RPE, LAMP1, INO80C, PSORS1C2, ANKRD22, GPR160, IRF7, LBH, OSGIN1, BHLHE40, AP2M1, GK, CTNNA1, TMEM134, OGDH, KRT80, NSG1, RPS28, NDEL1, EIF4A1, TARDBP, HYOU1, NFIC, PLA2G4D, ZFP36, ACTR1A, MRPS22, TMEM253, SERPINB6, CLDN4, VIM, AK1, ATP6V1B1, ZC3H15, CXCL6, PSMC5, TMEM97, AKR1C4, OXA1L, CCDC80, CAV1, CSNK1A1, EAF1, KLF6, RPS14, IVL, H1-0, NTPCR, SAE1, EGR1, ATF3, IL36B, PEBP1, RPL35A, TTLL10, MCM5, MTCH2, SLC25A25, ARMC7, PSMA5, KPNA2, YARS1, SLC4A5, REEP4, CAPZA2, TMEM43, EIF4G1, FXYD6, NSF, CDS1, BTG2, PPA1, TCP1, ATP2A2, IFRD2, ENSA, RIGI, ARF1, NACA, MEDAG, PSMD9, RPL10A, ALYREF, RPS13, LDHA, NDUFS1, HM13, GGCT, RPLP2, TFG, ISG15, TJP3, IL36A, FOSL1, SARAF, NPEPPS, TMEM109, CSDE1, UBXN4, CAMK1, UBA1, HSPA9, SRSF6, GTF2H5, NR4A1, RPL13A, NUCLEOLIN, PNPLA2, HTRA1, OOEP, TCAF2, VPS4B, POLE3, DBI, HNRNPU, RNF213, SERP1, SRSF3, CCDC47, NDUFB5, PPP1R2, GPT2, TAF13, GHITM, PPP1R10, VDAC2, HNRNPUL2, RBBP4, DEK, SOX2, RPS6KA3, NDUFA1, FH, ZFP36L1, NDUFC2, PLPP3, TAP1, CSRNP1, S100A4, ATP5PO, COL1A1, PSME2, ECHDC3, FAM174B, AOX1, BLVRB, SACK1B, PSMA4, ATP13A3, RPSA, UFC1, OCIAD2, ABLIM1, RPL38, COL6A2, CLN8, TXNDC5, TRAM1, YIPF5, NFIX, SCP2, LYPD2, PRSS27, COL6A1, TFDP1, MYC, ACTB, RPS3A, GADD45A, CXCL11, YWHAB, CMPK2, TICAM1, IER5, ZYX, DSG3, PDK3, TPMT, PMPCA, ANP32E, TMED9, AREG, HNRNPR, RBBP7, RHOA, CITED2, COX16, PPP1R15A, CLPTM1, EEF1G, COXFA4L2, CYYR1, NDUFB7, MORF4L2, SLC30A9, MXRA8, UBXN1, TMED7, RPL15, RND3, EIF3L, TTC38, CEPT1, PNPT1, DKC1, ILF3, SLC28A3, TMEM165, MRPL13, A2ML1, HBEGF, CLDN1, NONO, RPL5, CD44, DUSP7, MYL6B, DDX6, MTHFD1, AP3D1, PDIA4, EEF2, PYGB, PARVA, LY6D, IPO7, PIGT, SF3B2, PCBP1, ID2, ACTR3, BTBD6, MISP, CDKN2B, GRIP2, FABP4, IGFBP3, JUN, MRPL40, DHRS1, RPN1, ADRM1, CIAO2A, TNP2, BLOC1S5, EIF3C, SMARCA2, KLF4, RPL39, CTTNBP2, SEH1L, KTN1, CD109, PLET1, NDUFS2, PCBP2, OAZ1, YIPF6, UBIAD1, APEH, EEF1A1, GPI, C1RL, SLC35B1, STUB1, NDUFAB1, ATP5F1B, APP, SDS, GBP4, STAT3, DCAF16, KRT6B, COPS4, RNF114, RAN, CCDC43, TOB1, SLC35A4, EIF4G2, MRPL27, CSAD, SERTAD1, EIF5, PIGY, RPL36A, CNIH1, TPM4, PIN4, MAPK14, PTGS1, F2RL1, MAP2K1, AK3, COPB1, BNIP3, YIF1B, RPS10, COX7C, NECTIN1, PRXL2A, CD47, MCM7, TRAPPC1, EIF4H, COX7B, HMGB1, MIMS1, ATP6V1F, RPA3, TRIM29, SPNS1, JUP, WARS1, SLC25A3, IL1RN, ILF2, TNC, CYB5B, EZH2, IL36G, SLC5A1, RAB1A, PKP3, SEC61A1, PSMB10, MCL1, SLC1A1, PSAT1, SERBP1, EGFR, LSM14A, TGFA, NDUFB4, C2, KRT36, PSMD1, PKP1, CSTF2T, RALGAPA2, ADAR, EIF4E, MIDN, ARG1, GDI2, COMMD7, CAPN1, RPL19, CERS2, RAB11A, BARX1, TPD52L2, KHDRBS1, EMC1, CTDSP2, POLR2E, NAB1, UQCC4, PIM3, SEC24D, B2M, BCAP31, COQ9, PRC1, CXCL9, S100A14, JCHAIN, SRSF1, RPS18, PGAM1, RAP2B, CD99, RBMX, PHGDH, PERP, VCP, YKT6, NDUFB3, PARP9, TMCO6, RPL29, BCL2L13, RGS1, DUSP1, RHOC, RPL7, CLCN3, PDLIM2, ALAD, SLC25A36, RTN4, FMO5, SCO1, REXO2, BDH2, CTSL, IQGAP2, EMCN, RNF10, UBALD2, MUC1, SRP14
Column: 41598_2018_37397_MOESM7_ESM.xlsx-EDGER_D0_VS_D3-gene_short_name
Caption: we applied the most popular and robust methods, Cuffdiff and DEXSeq.3,26–43. Datasets S3-(1), S3-(2), **S6**  Dataset S3-(4)

Genes (1755): RFXANK, LYRM1, PHGDH, SELENBP1, JARID2, MRPL41, SEC14L1, EHD2, PYCR3, SIL1, H3-3A, LMBRD1, TMED9, HECTD1, VNN1, PLS3, STIP1, PIN1, COX7A2, GPR35, AIP, MRPL23, PABPC1, TNP2, PFKL, ZBTB7C, HSPB1, ETF1, POLR2J, HERC3, STK38L, MCRIP2, ASCC2, HYI, IL4I1, BOLA1, LGALSL, PTOV1, TRIP12, MOCS2, CD9, RNF167, ZNF428, ZNF32, SEC63, PIK3CB, MATK, TAF10, PPP1CB, ACLY, SMTN, GSR, WSB1, BACC1, OXR1, NDUFA9, FOSL1, MAP2K2, MACC1, AMZ2, THAP7, MYL9, WDR47, SHLD1, TOM1L1, MNMIP1, COLQ, AKTIP, CD74, NEDD8, TMEM120A, DSG3, RHBDL1, IDH3G, TJP2, PPIF, HINT2, EIF3I, DENND2C, EMC2, EEFSEC, HSD17B8, SQSTM1, MAGIX, RPS27, ATP5MC2, RPL5, STT3A, HADHA, RPS8, OGDH, POFUT2, PSMD9, RTN4, MFSD6, CALCOCO2, PSMD4, RGS1, RPL34, FUT4, NAXE, RPL30, UFC1, EXOC7, RYBP, CRIP1, TPRG1L, PLBD2, SNRPD2, SLCO4A1, UBE2V2, ISY1, CLN8, PIP, MTFR1, FASTKD4, FEM1A, NUDCD3, ATP5F1B, SNRNP35, ACADS, IARS2, NAPA, RPL10, PRSS27, RPS28, MRPL37, ALKBH4, AP2A2, PSMB4, RND3, TMA16, ISOC2, RCN3, ZBTB48, OTUB1, TRIP11, COX8A, CBR3, TIMM8B, RBP4, RAB1A, ALPL, RPS29, RUVBL1, STK17A, PHB2, GMPPA, NDFIP1, HDAC11, PSMD12, DUS3L, TOM1, RASSF7, RPS7, IFT27, ABHD17A, GSN, GJA1, LAMB3, UQCR11, CAVIN3, JCHAIN, SULT1B1, MRPL58, CORO1B, DDX17, SF3B1, CAB39, CCDC107, RABGGTB, HIGD2A, SDF4, TRMT112, ATP5ME, DDRGK1, DXO, EIF4E, BTG1, DYNLRB1, VLDLR, ELF5, SYPL1, RAPGEF3, CISD1, GOLM2, AQP5, UBXN8, VPS28, HK1, PSRC1, CBY1, NDEL1, ZNF326, RPS5, EEF2, COG4, C6orf136, RNF11, RABGEF1, CCDC85C, SLC9A3, RAB5A, SAT1, NME3, TIPARP, MRPL52, VCL, SERPINF2, TEX2, RFNG, ZNF358, SEC61A1, JUP, HSD17B12, CLPP, NUDT16, INPP5K, EIF5B, RPUSD3, MIDN, GALNT1, GLYCTK, COMMD9, ATP5PD, CD99, EDF1, TIAL1, HMGN1, TRAPPC6A, NAA38, CIAO3, TECR, SNX6, NELFB, CDK5, DGCR2, CTSK, POC1A, EGLN3, NDUFB10, PHPT1, RPL6, AHCY, NENF, MCM3, RPS20, NDUFB11, NQO2, COL6A2, THAP3, TAX1BP1, CLINT1, G6PC3, ARG1, SDHAF2, USP7, ACTN4, CLTC, COA8, SQLE, MPP1, FAM91A1, INTS11, ADAM15, RPS16, POSTN, MRPL9, TTC38, AAAS, STK26, TWF1, SLC31A1, ANXA4, FGFR1OP2, KLF3, HCFC1R1, MYCBP2, CCDC152, SDHB, RBM39, NCK1, STARD5, STK17B, HBQ1, HDHD3, ATP5MK, UBA1, CARS1, REX1BD, APOE, LRRC59, TMEM176A, GGT5, RPL37, PRKCSH, NOXA1, IAH1, GJB2, EEIG1, VAMP8, METTL27, PLEKHA1, MPG, MIF, ARMC7, PRKCZ, ARL2, MCM5, GLMP, RPL36, DNPH1, UMPS, GPAA1, CHMP6, LRRFIP1, UBE2R2, LAMTOR4, CTU1, RALGAPB, YIF1B, RNPEP, GBA1, DLG2, KPNA4, RRAS, EPHA1, TKFC, EMC3, COL6A1, GNL3, ABTB1, TCAF2, RPL39, PSMG4, LTBP4, UBA52, PAM, PSMC5, ATP5IF1, PHLDA1, VPS35, CD47, ZSWIM7, TMEM258, SERINC2, NFIC, NDUFV1, TST, PKP3, MRPL21, ST6GALNAC2, VPS51, HDGF, KPTN, GDPD3, SEL1L, STMP1, SUGP1, WDR13, ATP6V0D1, ZC3H7A, DPM2, ATG4D, SFPQ, CMPK1, WNT5A, CTU2, POLR1D, RBM19, COL1A2, SIRT6, PRPF6, RPL3, ZNF598, EIF2B4, FUNDC2, GORASP2, CAPNS1, ABHD14B, H2AJ, CLUH, HM13, DHRS1, HADH, PIM3, DDIT4, SH3BGRL3, CDO1, MRPS25, RIOK3, SVBP, ARFGAP3, RPL13, ARRDC3, PNKD, HS3ST6, SERTM1, ASMTL, ABHD1, ECM1, IFI6, ARGLU1, MSMO1, TSPAN4, TMED1, HSPA1A, RPS15, HPS1, UPF2, GAL3ST2, COX6A1, UBQLN1, NELFE, TMC4, METAP1D, RALY, KRT19, TMEM143, C1GALT1, SLCO2A1, CRACR2B, PSME2, COX6C, USP38, OXA1L, OGFR, DPT, LRRC14, CXXC1, GMDS, PPFIA1, PAPOLA, BLVRB, UBE2N, MPDU1, B4GALNT3, MMD, EIPR1, TRAPPC5, HSPA8, DDX41, SH3D19, BPNT2, BABAM1, IRF7, POLR2F, COX5A, PKN1, GTF3C5, VAC14, CYCS, RPS6KA3, SIVA1, DRC12, UCK1, LAD1, COX14, EDEM2, ARL6IP1, CCS, PLPP2, ERLIN1, GSDMC, LRP10, ARHGEF4, SEPTIN7, POLR2I, MED27, WBP1, EPN3, HNRNPAB, NFYC, S100A1, DCTN1, SDF2L1, ZMIZ2, EPHX1, VAMP5, GPS2, SPTSSB, SURF2, PCF11, NFKBIL1, AHCYL2, PPP2CA, SLC25A37, HMGA1, TTLL12, EIF3D, RPUSD4, FAM32A, PKIA, GLS, CUEDC2, RPS18, S100A2, PLA2G4F, N4BP1, ELOF1, FNBP1, MUL1, MYO1B, DDX39B, NDFIP2, LIPN, PAPSS2, LAMTOR2, RPL38, PSMB7, DHRS7, CYB5D2, OVOL1, MCM7, CYFIP1, FURIN, RANGRF, CCL14, PAFAH1B1, NOS3, HSDL2, IL36RN, DCPS, TOMM22, PHAF1, NDUFA12, AUP1, ATP5F1E, GSTA1, FAM234A, GFUS, PPIB, LPO, IER3IP1, TMBIM1, ACTR2, ARSA, NAA40, PGAP6, AMDHD2, TIMM17A, CTSH, SRSF1, SAMM50, SLC25A34, SEC24D, BNIP3, TMEM14C, BSG, TEAD1, SNX17, MRPL34, TRA2A, AP3M1, CALML5, ERRFI1, UBA7, POLDIP2, ARRDC4, CANX, UBE2M, RPS19BP1, PSMC3, FBL, SPON2, RPS21, TBCD, BCAP31, MTDH, CENPV, TMPRSS11A, HIGD1B, RPL32, RPL7, EPN1, SOD2, SLC5A6, PPP1R7, PAX9, GOLGA4, GALE, DHPS, CCT4, TRPV3, CPT1A, CRNN, WDR45B, CD2AP, AP4M1, SPCS2, CLDN1, CD44, NOSIP, EFS, TFIP11, CLEC3B, CTDNEP1, PSMD8, SCRN2, CCT3, G6PD, NDUFA11, RAB31, YIPF3, PSEN1, EEF1B2, TP53, MPST, PDK3, SLC20A1, FKBP4, SLC9A2, SETD5, MARVELD1, PAFAH1B3, DPM3, SENP2, CINP, CTSZ, WARS1, SRSF11, DDX3X, SLIRP, SLC25A11, RPL26, ZDHHC4, PTK6, PAQR6, NSUN5, TMEM222, FAU, ITGB4, CD151, BLNK, CLIC3, JAK1, ADGRF4, STN1, EIF5A, TIMM17B, MGST1, SNRPB, THAP4, EEF1D, MRPL11, TXNDC5, SLC3A2, ATF5, DDX46, RPL7A, ATL3, GNB1L, EVPL, BHLHE40, TMEM147, AGTRAP, PSAT1, STRAP, RPL23, TMEM250, EML4, NDUFS2, FBXL15, RPS23, CD2BP2, IVD, ATP6AP2, ARF6, MACO1, NUCKS1, ABHD17C, CTTNBP2NL, TAX1BP3, SLMAP, CNTROB, GALK1, SLC38A2, PYGB, ARHGAP27, TMEM141, IGFBP5, ATP5MC1, NT5C, SERINC3, TRIM29, IL13RA1, UQCRQ, SYTL2, RPS3, UBXN1, SET, LGALS3BP, STXBP2, ACSF3, SLC35D4, PARK7, COA3, TMEM176B, POMC, PPP2CB, NDRG1, ATP6V1D, COPB2, CYP51A1, NOL12, MRPS2, HRAS, PDLIM1, TMPO, DNAJB6, GAPDH, FBXW11, PPP1R15B, NDUFA8, DAD1, BRI3, GSC2, RPL28, MAPKAPK3, PRELID3B, AP2S1, AGBL5, IST1, IDS, CHID1, SLC61A1, ANTKMT, SCO1, RPL27, TGM2, STAT6, MZF1, NRAS, ALDOA, DCTN3, SLC35E1, SLC14A1, MVD, ATOX1, CLPX, RETN, TCIRG1, CDK2AP2, GRAMD1C, RNPEPL1, CTTNBP2, NRM, SWAP70, POLR3K, MVB12A, GNB1, BAD, HCN2, COMMD4, BGN, SCAND1, TMX3, LITAF, JOSD2, IGFBP3, ZDHHC12, MRPL2, AAMDC, PTPN2, IGFBP6, TUBB4B, COQ4, TRAPPC1, S100A16, MRPL40, ACP5, MRPL10, DNAJB9, ARFGEF1, PDCD6IP, SERPINH1, ABCD3, IFITM3, ACOT2, SLC28A3, MRPS6, ATP6V1C2, AKR1A1, NR4A1, SUOX, SLC25A1, GRHL1, STAP2, ACTB, MRPL45, FARS2, WDR83OS, SLC41A3, CLIP1, MESD, USO1, GLUL, CHP1, NFE2L2, RAN, IGFBP4, ATG7, AHSA1, VSIG10L, ABCE1, C1QC, CACTIN, ACOX1, CDPF1, FAM162A, DENND10, STK25, PPP1R10, KRT35, PNKP, NOLC1, EIF2S1, MRPS34, INF2, BICD2, NYAP2, NDUFB7, PSMD5, RNF123, SSBP4, ARL8B, C2CD2L, RPS9, RPL23A, NDUFA13, PTGES3, PAM16, CLN6, ALDH3A2, IMPDH1, PISD, IKBKG, GPBP1, ANKRD22, PSMD6, PSME1, WAC, GSTK1, SNU13, RHOB, FLT3LG, SLK, TGM5, SUDS3, RPL35, TSEN34, HNRNPA2B1, NPEPL1, TTR, UBE2G2, ACTR3, THOC6, PLP2, METTL22, PPP2R1A, GSS, H2BC21, MLST8, BCS1L, SELENOW, ARL6IP4, SSB, CA13, GSTA5, CYTH2, CCDC71, GFER, ASCL2, ARCN1, KCNJ2, ITPA, ARAP1, ANKRD9, PIGL, ARPC1A, NFIL3, FAH, YWHAB, NPM3, HACL2, UTP14A, TCEA3, STX17, AK2, RAB10, ATP2A2, TPM4, RPL31, BCAP29, TOP2B, UXT, TMEM41B, SRPK1, RAB11FIP1, MFGE8, PDZD11, OS9, LGR6, RAD23B, GTF2H5, INO80B, PTP4A2, CYC1, TSPO, RAPGEFL1, COL18A1, TFE3, PPM1B, CCDC167, TMEM229B, LGALS1, ODC1, GPC1, ITPRID2, CHKB, NUDT22, MRPL36, SH3BGRL2, RPS17, COPE, PPP1R11, USP18, UBE2H, HSD17B10, FIZ1, GRHL3, DUSP23, TMEM223, EIF4EBP1, ARF4, FAM3C, IFITM5, PTMS, CUEDC1, EFCAB14, YME1L1, ERP44, ELOB, CLSTN1, RPL14, HNRNPUL2, TANGO2, FAM135A, RIT1, TMA7, RGS12, VWF, SOCS1, DES, EBP, NOB1, NUDT14, RMND5A, PFDN1, TCERG1, EIF4EBP3, SEC22B, COX4I1, DAPL1, STARD3, PSMC1, KARS1, RPL21, HTATIP2, CNOT7, SARS2, ZNHIT1, B4GALT5, SERTAD3, OCLN, MSRA, MAP1LC3A, HBEGF, HMGCL, MYO1E, MEF2D, PFN1, NOP53, ZFAND2B, ADCK5, PRMT1, CLDND1, VEGFB, STX10, CXCL16, PIAS2, BAK1, RENBP, TXNRD1, CSKMT, GRAMD2B, PCOLCE, NMRAL1, RPS25, PSENEN, AP3S1, ETFB, CD320, ACO1, EIF3A, H2AC11, CAPN1, DGCR6L, ENPP3, FAM43A, RPL4, FMO5, LAMC1, SCYL2, PIN4, RPL29, PICALM, RPL17, PPP1R35, MED11, RPL12, POLR2L, DTYMK, RNF208, SUCO, RPL9, PHF12, NDUFS4, UQCC1, LDHB, B3GNT6, COPG1, HDDC3, COPS7A, RPL13A, RHEB, ADSL, PLBD1, MCRIP1, MTX1, NUDT1, EXOSC4, LYRM4, CALR, MKNK2, RPLP2, DIPK1C, MRPS24, KCNK5, IL36G, CPEB2, NUP153, CDIPT, ARL4A, ERI3, NME6, GPSM2, ESYT3, PPP4C, TMED2, RPLP1, TMEM101, FMOD, TOB2, PALS1, PAWR, FADD, ATRAID, MOB1A, SPR, NUDT16L1, CFD, MAPK1, RTF2, TEX264, RABL6, RAB18, SSNA1, GCAT, DNAJB2, STRN3, FXYD3, FCER1G, TMPRSS13, GSK3B, METTL9, ITM2B, GSPT1, CCT5, BST1, GPS1, GINS2, LAMP1, MYO6, RNF115, MRPS31, PPP4R2, MXD4, NIPSNAP1, HNRNPH1, RXRA, RPL18, CYP4F3, EIF6, ARRDC1, PGK1, HSP90AA1, PLCD1, KLF10, RPS13, PPP1R13L, LANCL2, TIMM50, PEX11G, FIS1, ECSIT, BCAM, EIF3G, MRPL24, ACO2, GRK5, MMADHC, PTPN13, TAB2, CDK2, CX3CL1, ECHS1, CISD3, NIFK, ISG15, ARHGEF16, PUM2, KRT80, PIP5K1A, TMEM160, B3GAT3, PSMB10, CCNL2, ATP1B3, PTGER4, LSM7, ABHD12, ABHD8, SPATA20, COQ7, DUOX2, AAMP, ACSL3, EIF3K, ARFRP1, FADS6, NDUFS5, H1-10, PMVK, EIF4B, TPPP3, RPL10A, CSNK2B, TMEM204, TMEM205, SHKBP1, NR1H2, SLC25A25, ETS2, ETFDH, KPNB1, CNP, GMPPB, GPX3, FOXRED1, SLC30A1, FXYD6, ALKBH2, MEPCE, ORC4, SC5D, BRD7, SIRAL2, EIF2S2, ADI1, D2HGDH, TOB1, ATP6V0B, LUM, DSP, RAB21, SLC4A9, RPL8, CYP1B1, XAB2, ATP1A1, THBS4, CHCHD10, ELMOD1, TMEM200B, SLC25A17, LTV1, GUK1, ATL2, HAX1, GPR143, FKBP8, APOD, STK38, HOXC5, TCTA, TXNL1, CAPZB, GATD1, NECAP1, ARHGDIA, DCAF11, ADA, TRA2B, SELENOO, SPINT2, TCF25, COQ9, IFRD1, PARP10, MOB2, AURKAIP1, MOB1B, ECI2, PDIA3, SLC10A6, PDCD10, RNASEH2A, GYPC, BZW1, SHMT1, CGNL1, BCL7C, TPT1, AKR7A2, KLC3, OAZ1, ACAA1, ERO1A, AGPS, EGR2, ERCC1, DNAJC4, TMEM40, TMEM50B, PUSL1, RASIP1, ETHE1, PAIP1, MRPS11, LRRC26, CYB561A3, KLK9, CCT8, NDUFS7, MRPL54, RPL37A, OTUD6B, TMEM45B, TSLIG3C, PRDX6, FBXO33, TCN1, POP5, HSD17B2, IDI1, FCGRT, TRAP1, ELL2, ACOT8, KRT36, UQCRC1, TMEM106B, ZC3H15, PSMD3, KCMF1, RPL35A, MYZAP, DNAJA2, PLEKHF2, PPP1R2, MAN2B1, NGLY1, ATXN3, NPEPPS, IGFBP2, B9D1, EMP1, CAVIN1, HTRA2, RPS6, LSM2, MAOA, SULT1A1, EAF1, COX7C, CASTOR1, TMEM234, BLOC1S1, GNAI3, CNOT3, POLD4, CCER2, AP1G2, MYH9, RSL1D1, DPCD, NLRX1, SLC5A1, PSMB3, TRIOBP, CCNI, BCO2, LIG1, RPL15, HAGH, AFDN, CDK8, SRXN1, FLT1, C1QB, TMEM214, CYP26A1, TOP1, SF3A1, PSMD7, URAD, VARS1, GNB2, COX5B, ZRANB2, PNPLA8, RPS11, ZFPL1, SOX15, YWHAG, PTPA, SBDS, S100A4, P2RY2, SLC35F5, PDE6A, SAYSD1, KIF21A, FIBP, AKT1, SUCLA2, DERL1, POLR2G, EFR3A, LMAN2L, CCT7, UQCR10, PRR5, HEXA, MAT2A, SACK1G, UQCC2, DYNLT3, KMT2E, RAMP3, PITRM1, ATP6V0C, NDUFB9, ALKBH7, FBXL5, SMS, SLC39A6, FYTTD1, CARHSP1, MTFP1, GCHFR, TRMT2A, AEBP2, PCED1A, CYB561D2, SIRT2, MAL2, PHB1, C1QTNF5, ATP8B1, UBXN6, U2AF2, ARAF, WDR75, UGCG, TRAPPC4, EDEM3, PPARD, PKM, U2AF1L4, PNN, TSPAN3, PLD3, PUF60, SSR2, RETREG3, ATP2B1, SCNN1A, ROMO1, NUDT8, TICAM1, ISYNA1, EIF3H, FBXO32, THYN1, P3H4, MAPK1IP1L, ZNF511, NDUFS1, DTNBP1, PRDX2, CLU, ACADVL, POLR1C, FNBP1L, BCL6, GADD45A, BNIP3L, AKT1S1, BAG6, CNPY3, ERCC2, B2M, ALOX15B, GTF2F1, RPL27A, SLC5A2, NSMCE1, MRPS26, SMARCB1, LUC7L3, PKP4, LARP1, FASTK, GABARAP, SSR4, PPA1, HNRNPH3, HDLBP, ATP5F1D, RPL18A, GPI, ORMDL2, ECHDC1, STAM, HS6ST1, YIF1A, RPL19, MRPS12, HNRNPF, ERGIC3, PQBP1, TXN2, ABHD11, CST3, ADSS1, SPTLC1, SMDT1, ANXA8, NDUFA7, OTUB2, CCL21, NDUFAF3, GET3, UQCRH, SURF1, PMF1, HMOX2, COPZ1, IMPA2, MICU1, PSMG3, HSPA9, PRDM1, CES2, TBL1XR1, APEH, RAB12, ECHDC2, KCNN4, RPL11, DDR1, SORBS3, MGP, RABAC1, BCL2L13, IVNS1ABP, RPS14, NDUFS8, RPS12, CDC42EP5, PGAP3, SLC68A1, VCP, ZDHHC13, PLET1, HNRNPH2, CLTB, ZNF444, SAR1A, SPARC, DMAP1, TRIM28, PELP1, MCL1, FPGS, ZMAT5, POF1B, RPLP0, SERBP1, HNRNPDL, MFN1, NMD3, EIF4A2, THY1, GSTM1, MLYCD, ADRM1, ALDH2, ESD, MRPL28, TMEM79, ANAPC11, ADORA2B, GDI2, TAGLN2, NUS1, LAMTOR1, PRSS35, IRF3, PA2G4, LPAR6, HIF1A, RABGGTA, LONP1, CLDN17, ACSS2, ILK, MIEN1, PLA2G4D, ABCB6, STOML2, COXFA4L2, PGLS, USE1, DENND6B, ACY1, HMGCS1, DLG1, PCYT2, TSPAN7, ABHD6, PIM1, POLR2H, ELP5, RING1, C1orf54, ARPC1B, MRPL27, MEA1, IER5L, IVL, GAMT, DQX1, TCEA1, EHF, PRKCH, TIMP1, ATP5MJ, ZFP36, U2SURP, GPCPD1, POP7, C1orf122, STK16, RPS6KB1, UBL3, PTMA, SDHA, INSIG1, EHD1, CD81, PFDN5, SLC2A4RG, GCSH, MYL6B, RAB25, RABEP2, PRDX5, TPI1, PRPF38B, AP2M1, RPS19, ATP11B, STK24, CYB5A, TMPRSS11D, NUCB1, RPS15A, CLDN5, PITPNB, PRKAR2A, ANP32B, EFNA1, PLIN2, UPP1, ITFG1, EEF1G, FAAP20, VPS26A, FXYD1, SPINK5, HDAC2, MGST3, PTGS1, CD82, DDT, JAG2, SRSF3, PSMD13, RPSA, PGAP2, UBA2, NAXD, MRPL16, MED29, TRIM47, TMED5, ALDH4A1, SLC25A36, CROT, STUB1, FBXO11, SPC24, VPS25, TMCO1, LAMTOR3, NDUFS3, CCDC124, CNDP2, DECR1, DGUOK, HINT3, ECI1, COX6B1, SACK1B, TM9SF3, SLC37A3, NOP58, CCNL1, EIF3C, CCDC28B, KIF5B, SLC67A1, NUDC, PIGQ, SERPING1, MAOB, ACTR1A, DNPEP, APRT, KCNK6, TMED7, WDR26, NET1, COL1A1, GPR3, ALDH1A3, MCAT, CHST4, TMEM125, SQOR, C1orf116, COPS6, TBPL1, FTL, GJB6, EPCAM, TGFBI, PRPF19, RHBDD3, SLC35H1, PABPN1, TP63, CCDC47, IDH3B, REEP4, OCIAD1, NCKAP1, NFKBIZ, SNRPN, RPS27A, RPS4X, SNX8, RNASEK, KBTBD2, IDH3A, EPB41, RPS26, MXD1, PGM2, COL12A1, KRT5, CHMP2A, C1QA, CHMP7, KAT8, ZNF414, MRPS18A, S100A14, MARK3, ANLN, PPP3R1, ACSF2, TLR5, CPD, ALKBH6, HEXIM2, VIM, HNRNPA1, SYNGR2, KDELR1, MAPK8IP1, PRXL2B, UBAC1, LPAR2, ARMC6, RPS10, LRPAP1, SMARCA5, SFT2D2, MICOS13, SNX3, SERINC1, RNASEH2C, RPL24, RBP2, BAG3, POLR2E, TYROBP, GOLGA7, PHF13, BAG5, OVOL2, PMPCA, RPS2, PLA2G3, NDUFS6, CAMK2N2, ENDOG, PRXL2A, MYL6, MRPL12, TUBG1
Column: 41598_2018_37397_MOESM7_ESM.xlsx-EDGER_D0_VS_D7_W_B29-gene_short_name
Caption: we applied the most popular and robust methods, Cuffdiff and DEXSeq.3,26–43. Datasets S3-(1), S3-(2), **S6**  Dataset S3-(4)

Genes (425): CAMSAP3, PRELID1, NECTIN4, CDKN2D, ACTB, IGFBP3, ARF6, C2CD2L, CYP51A1, LYPD3, CCL21, EGLN3, ADGRF4, SNRNP25, EIF4A1, MICALL1, WFDC5, WDR83, EMC3, ERRFI1, CAMK1, EHD1, MMADHC, DRC12, CCDC106, PPFIA1, MYO1B, BNIP3L, PRKCSH, SLC25A1, GABARAP, AHCYL2, NYAP2, PRSS35, PIM3, RPS4Y1, KIFC3, MAOA, TGM5, SEC62, COQ9, EFNA3, PABPN1, ACLY, SLC25A21, GSPT1, TMEM79, NFIX, SPG7, SUSD2, SYTL1, MAP2K3, ZYX, ACADSB, UBE2N, TGM2, PAM, RARA, COL6A1, UBE2J2, EMCN, WNT5A, GLUD1, NDUFA1, RAB5C, SIRT7, BHLHE40, TMEM164, TMEM11, RPL19, PLA2G3, BMP1, KLHDC3, GBA3, PRDX3, RPS28, TJP3, IGLL1, MINK1, ATP6V1D, VHL, GRN, GNB1, SPINT1, ERO1A, PA2G4, SFN, MTFR1, RPL18, RPL29, CSTB, PCF11, OSER1, SULT2B1, DYNLL1, C1QA, GSR, PLBD1, DDAH2, CCNI, ENSA, TUBB6, PDLIM2, SCNN1A, TUBB4B, TPI1, COX20, CNN2, CTTNBP2, AP1S1, UCHL3, PAPSS2, EPN3, PCK2, TPM4, CYB5R1, SIAH2, RPS14, FADD, RNASEK, RAB24, RPS18, DESI1, ANKRD29, DRAP1, COPS6, C1orf116, IGFBP6, PHLDB3, CLN8, NIBAN2, ETS2, TTC38, HADH, PLXNB2, C1GALT1, COL5A2, MYL6, FAM131C, GJB6, MAP7D1, GJB2, SWAP70, TIPARP, CFL1, ATP6V1E1, CRNN, TOB2, PTPRCAP, PPP2CA, DHRS7, RHOD, NCK1, UBALD2, HK1, PSAT1, ZDHHC3, SLC25A39, BCL6, DNAJB6, KRT80, DUOX2, LYPD2, ESD, TMPRSS11D, NOLC1, NAPRT, CPTP, DUOXA2, BDH2, NQO2, INSIG1, CHP1, SAT1, ODC1, PRSS53, CYSTM1, GPX3, MAOB, CLSTN1, PTGES3, ID1, FKBP2, SLCO4A1, LIFR, SERTAD3, SACK1G, ACADS, CLIC1, TXN, RPL13A, RAB21, S100A12, ZFP36L2, PCDH1, LIMK2, JMJD6, PPIF, PCBP2, SDC1, MYL9, SLC16A1, PTPMT1, UBE2V2, SLC44A1, GSS, EFNA1, PLIN2, PDK3, HNRNPAB, ELOVL1, POSTN, MKNK2, CDKN1A, RHBDL1, ARPC5L, PRDM1, HNRNPK, ATP6V1F, ADAM15, ZNF428, TICAM1, CNTROB, KCNK6, RHOB, PRXL2A, DEDD2, LGR6, RGS1, CFD, PLCD1, TMEM259, MIDN, RPS5, DES, TNFRSF1A, PPARD, TENT5B, PRDX6, IVL, NAB1, ALDH4A1, COL3A1, CAT, CGN, ATP5PF, ZNF385A, B3GNT3, ARGLU1, CYCS, HES2, EEF1A1, KIF1C, EPHX1, SNX3, GRHL3, SLC20A1, IER2, TXNDC5, BNIPL, EIF3E, EEF2, RIT1, CD3D, ARL4A, GLUL, PTGER4, PLIN3, TXNL1, ABHD17C, RPS27, BCL3, SPINK5, H2BC21, CXCL16, FAM43A, TUBA4A, TGM1, CHST4, EPS8L2, WDR26, TMEM229B, RAB25, GRINA, SLC5A10, IMPDH1, KLF5, ASB2, ATP6V1C2, METRNL, S100A11, SLC9A2, SPARC, PHGDH, VSIG10L, SLC5A6, ENTPD5, SLC25A25, LPO, BNIP3, ARRDC3, MSMO1, FXYD6, BZW1, ATF5, ACO1, PPP1R10, AFDN, PAFAH1B1, MCL1, PFKFB4, CCDC85C, EPS8L1, PDE6A, HDAC2, GIPC1, SQLE, MALL, BSPRY, CYP26A1, YWHAG, ALDH3A2, APOD, IL17RC, FOXA1, LGALSL, HBQ1, JCHAIN, SIRAL2, LMO4, TXNRD1, RHOC, PEX16, RPSA, RIGI, AHCY, ATP1A1, SMS, PLEKHH3, ARRDC4, IGFBP2, KCNK5, VIM, KCTD11, NDRG1, BICDL2, SELENBP1, OVOL1, MAT2A, DNASE1L3, KRT5, RPS19, PRDX1, COQ7, EGR2, NDEL1, FUS, PIN4, ETF1, BPNT2, NSA2, TRABD, MFAP4, PTK6, MAPK13, AK1, GADD45A, SDHD, SNRPG, KRT78, HBEGF, DSTN, AVPI1, SERTM1, MYH14, GRIP2, PLPP3, ADORA2B, PRDX2, CCN1, CRYBG2, PGRMC2, KLF10, EHF, CYP1B1, CDO1, MESD, SLC25A5, HIF1A, GPRC5C, GNL3, CLTB, AK2, IL22RA1, PLA2G4F, BRMS1, PTP4A2, SAP30BP, IVD, ETNPPL, KLF12, ZNF276, COL1A2, TST, ARPC2, RPL15, SLC30A1, IQGAP2, ELF5, PISD, ARG1, ACTN4, B4GALNT3, PARVA, NDUFB6, PRLR, ENDOU, PSMB5, EIF3A, IL36RN, ANKRD22, CKB, ZNF598, PTGR3, SORBS3
Column: 41598_2018_37397_MOESM7_ESM.xlsx-EDGER_D0_VS_D7_WO_B29-gene_short_name
Caption: we applied the most popular and robust methods, Cuffdiff and DEXSeq.3,26–43. Datasets S3-(1), S3-(2), **S6**  Dataset S3-(4)

Paper: PMC6345883 (part 3 of 17)
